Source: Rummagene, which extracts columns of genes from supplementary tables. Genes are given as human symbols even where the study used another organism, and not in the table's order.

Genes (15): BRCA2, BRIP1, E2F1, E2F2, E2F3, FANCA, FANCB, FANCC, FANCD2, FANCE, FANCF, FANCG, FANCI, FANCL, FANCM
Column: 40064_2014_Article_1142.nxml--Part
Caption: of a panel of 79 different human tissues, including several cell lines from the NCI-**6**  Gene correlation mRNA expression pattern with FANCAFANCACCDC85ASUSD3NLRP11RPAINWDR43PNPT1AICDAC3orf37PRAMEF24PE2F5BACH2RFC1MRPL48BRCA1BFSP2RMI2TCF3LRMPGCSAMELL3SHMT2FANCEZNF804AALDH5A1ZNF232MTHFD1LISG15PRDM15

Genes (9): BRCA1, FANCB, FANCC, FANCE, FANCF, FANCG, FANCI, FANCL, FANCM
Column: 40064_2014_Article_1142.nxml--Unnamed_0

Genes (25): AICDA, ALDH5A1, BACH2, BFSP2, CCDC85A, E2F5, ELL3, GCSAM, HMCES, IRAG2, ISG15, MRPL48, MTHFD1L, NLRP11, PNPT1, PRDM15, RFC1, RMI2, RPAIN, SHMT2, SUSD3, TCF3, WDR43, ZNF232, ZNF804A
Column: 40064_2014_Article_1142.nxml--Symbol

Paper: PMC4143540
